Paper: PMC4267939
Source: Rummagene, which extracts columns of genes from supplementary tables. Genes are given as human symbols even where the study used another organism, and not in the table's order.

Column: 2433.nxml--Codon
Caption: chromosome genes. Preferential use of a major codon was observed for all amino acids (**Table 3**)  Major codons identified on the third chromosome of D. pseudoobscuraGCTGCCGCAGCGAGAAGGCGTCGCCGACGGAATAACGATGACTGTTGCCAACAGGAAGAGGGTGGCGGAGGGCATCACATTATCATA
Genes (16): GLYAT, GGCT, AGA, CGA, GAA, GLS, SERPINA1, GUCY2C, QPCT, GCG, TGM2, CAT, TSHZ1, UGT8, ATM, GCA
